Paper: PMC11798334
Gene lists read by software from the paper's tables and supplementary files (Rummagene). Names were converted to human gene symbols, whatever the organism studied; row order is not kept.

Column: iovs-66-2-1_s002.pdf-2-Target
Genes (16): CEP290, RP1, IQCB1, SPATA7, PCDH15, MAP9, IFT57, KIF3A, SDCCAG8, FAM161A, LCA5, CCDC66, RPGRIP1, RPGR, POC5, CEP164
